Paper: PMC5585332
Source: Rummagene, which extracts columns of genes from supplementary tables. Genes are given as human symbols even where the study used another organism, and not in the table's order.

Column: 41598_2017_Article_11303.nxml--Genes
Caption: in triplicate. In a final reaction volume of 20 μl, the following were added: **1**  Primer sequences for real-time PCRGAPDHMMP-9MMP-13IL-1βIL-6IL-12p40TNF-αCD206iNOSARG-1FIZZ1YM-1CCL17CD68CD86HMGB1
Genes (10): GAPDH CD86 HMGB1 MMP13 IL6 MMP9 CD68 RETNLB MRC1 CCL17
